Paper: PMC5935912
Source: Rummagene, which extracts columns of genes from supplementary tables. Genes are given as human symbols even where the study used another organism, and not in the table's order.

Column: 13046_2018_Article_761.nxml--Gene_symbol
Caption: reported as 2-△△Ct. The primer sequences of the detected genes are listed in Table **1**  Primer sequence used for qRT-PCRLOXLOXL1LOXL2LOXL3LOXL4MMP2MMP9CXCL12GAPDH
Genes (9): CXCL12, GAPDH, LOX, LOXL1, LOXL2, LOXL3, LOXL4, MMP2, MMP9
